Gene lists read by software from the paper's tables and supplementary files (Rummagene). Names were converted to human gene symbols, whatever the organism studied; row order is not kept.

Genes (5): FOS, IL13, IL4, STAT2, STAT3
Column: mmc1.docx-2-Genes_1

Genes (39): ADAMTS1, ADAMTS17, AR, CBFB, CSF2, CSF3, FOS, IFNAR1, IFNAR2, IFNB1, IGFBP5, IL10, IL13, IL4, IL6, IL6R, IL6ST, IL7R, IRF9, JAK1, JAK2, LIF, MAF, MAPK1, MAPK3, MMP2, NFKB1, NFKB2, NKX3-1, PDGFB, SAA1, SOCS3, STAT1, STAT2, STAT3, STAT5A, STAT5B, TGFB1, TYK2
Column: mmc1.docx-5-Genes

Paper: PMC10825295
